Paper: PMC10980403
Source: Rummagene, which extracts columns of genes from supplementary tables. Genes are given as human symbols even where the study used another organism, and not in the table's order.

Column: medi-101-e30411.nxml-Table_2-Name
Genes (20): F2, HSP90AA1, MAPK14, MAPK8, PTGS2, PLG, ESR1, APP, RHOA, MMP9, IL2, KDR, TP53, IGF1, JUN, NOS2, CTNNB1, NR3C1, SRC, TNF

Column: medi-101-e30411-s002.xlsx-Cassia_Seed_Targets-Supplementary_Table_S2_Herb_disease_and_common_targets
Genes (471): ESRRG, PARP1, PAPSS1, GSK3B, PTPN6, PLA2G2A, AR, PRKCA, ATIC, F10, CTSF, ABCG2, PTP4A3, MAP3K12, MMP3, PDE4B, PDE4D, GSTZ1, CHIT1, F7, PTPN11, SLC5A1, TYMP, S100A9, TNK2, MTAP, EIF4E, BCAT2, GRB2, CDK6, GALK1, LDHB, TOP1, AKR1B1, RARA, SELP, ADK, AZGP1, PPCDC, CHRM1, HK1, ARG2, PPIA, ALDOA, PRKCD, THRA, HSD17B1, CA13, BMP2, CLEC4E, PAH, KIT, PTGER1, BIRC7, RAF1, RORC, MDM2, CA9, UMPS, AXL, PPARD, EPHA2, TTR, PDPK1, LSS, AMD1, LCN2, PFKFB1, NR3C2, GCK, CA5A, SEC14L2, PIM1, ALK, LTA4H, GNPDA1, LDHA, BACE1, IGF1, RAB9A, ELANE, OAT, CDK5, INSR, PDE3B, AMY1A, SULT2B1, CA5B, PTPRS, BAD, NCOA2, ADORA3, IGF1R, HAGH, TPI1, UAP1, GLRA1, SULT1E1, UCK2, PTGES, SOD2, PKLR, RAB11A, TP53, TNNI3, DHFR, TGFBR2, CRABP2, CA14, THRB, CA6, G6PD, PCK1, HNF4G, ARSA, ARL5A, ZAP70, CCL5, PLK1, CYP51A1, ADRA1A, BCL2, SRC, MMP2, SQLE, CDK5R1, FKBP1A, BCHE, ALB, TNKS, DAPK1, CDK7, PREP, DUT, CDC25B, UGT2B7, RARG, MAPK14, PCNA, MAP3K1, HMGCR, NOS2, PNP, NCOA1, PTGS1, AMY2A, FGF1, ADORA1, PIK3R1, GBA1, MAP2K1, PTPN2, CYP2C9, ABL1, GSTM2, MTHFD1, C1S, MMP9, LCK, RAN, CHRM3, MIF, MAN1B1, FECH, MET, PDK2, AK1, TNNC1, METAP2, SCN5A, DTYMK, TOP2B, GSTM1, FABP4, PRKACA, SULT1A1, PTGER2, CYP2C8, HINT1, ALOX5, NR1H4, NCS1, GABRA1, IMPA1, SLC6A2, RNASE3, RXRB, DCXR, KCNMA1, LGALS3, ATOX1, CD209, PROCR, KCNB1, PDE5A, CSNK2A1, PIK3CG, RARB, TRAPPC3, SERPINA6, CYP19A1, ALOX15, ADRA2A, SIRT5, HSD17B3, HNMT, PPP5C, GART, CA1, PPP1CC, AHCY, F2, SETD7, FABP7, RBP4, CCNB1, HCK, JAK3, HTR2A, ADORA2A, GMPR2, NR1H3, HPRT1, MAOB, GPI, FDFT1, ALDH2, ACP3, CASP1, DUSP6, MMP1, SRM, RORA, POLB, RNASE2, GPR35, GSTA3, BMP7, CDC25A, GLO1, TNNT2, HSP90AA1, GSTT2, ADH1C, GSTA1, EPHB4, LGALS2, PTGS2, NOS3, REG1A, ITK, TGFB2, NQO1, SHH, PLAU, HNF4A, FKBP1B, KCNA3, CTNNB1, IVD, APOA2, ESRRA, SPR, MAPK8, ADAM33, CHRNA7, ADH5, CYP1B1, TBXAS1, ME2, FTO, STAT1, AURKB, TYMS, RAB5A, ABCC1, ITGAL, FHIT, CCNB3, PTPN1, CSNK1A1, MMP13, ARG1, TGM3, GALE, SORD, CLPP, GC, FGG, RAC2, KIF11, CA3, HDAC8, GRK6, CASP3, F11, REN, RFK, PLA2G10, APP, PDE3A, PKIA, CTRB1, JAK2, SLC5A4, DPEP1, IL2, PRKCQ, SLC5A2, MAPKAPK2, WARS1, MMP12, FDPS, ANG, PAK5, AKR1C3, TAP1, DUSP3, MAPK10, SLC6A3, BTK, FNTA, SERPINA1, GSTP1, PLEC, CAT, BIRC5, CBR1, PCTP, ADAM17, ABCB1, TPSB2, CDC42, DHCR7, EEA1, CFTR, CLK1, DPP4, GSR, CD1A, MMP16, CTSK, IMPDH1, HSPA1A, LYZ, OPRD1, CYP17A1, NME2, MCL1, CES1, FABP3, GP1BA, PGF, KAT2B, ISG20, APAF1, PNMT, MAOA, CFB, SELE, DYRK1B, SYK, B3GAT1, MMP8, APRT, NR3C1, ESR2, FGFR2, FASN, BHMT, KDM4E, ABO, XDH, RAP2A, CES2, OTC, VDR, NT5M, DHODH, PPARA, DCK, NPC1L1, MYC, IMPDH2, NR1H2, TTPA, LGALS7, TNF, RAC1, LIMK1, TEK, JUN, PCMT1, ADRB1, IL1B, EPHX2, RHOA, RNASE4, SIGMAR1, EGFR, SREBF2, AKR1B10, CA12, AKR1C1, SHBG, ITPKA, CD38, CALM1, PMS2, ADRA1B, NOX4, GMPR, ADRB2, EIF6, SHMT1, CFD, HEXB, DCPS, PPARG, CA2, FLT3, CYP2C19, WAS, MME, PLG, HSP90AB1, HSPA8, CA4, GABRA3, PRKCE, NR1I2, SLC6A4, CDKN1A, ACADM, CDA, HADH, NQO2, ESR1, DYRK1A, TPH1, AKT2, CSNK1D, TK1, BLVRB, HPGDS, KDR, HRAS, FNTB, TOP2A, CCNB2, CDK1, ERBB4, HSD11B1, CTSB, NR1I3, PYGL, FABP6, CA7, SULT2A1, CCNA2, CHRM2, SDS, TNKS2, CHEK1, PGR, NMNAT1, HTR2B, CMA1, ALOX12, STS, ACHE

Column: medi-101-e30411-s002.xlsx-Atherosclerosis_Targets-Supplementary_Table_S2_Herb_disease_and_common_targets
Genes (572): SLC15A1, GHRHR, CFTR, MEF2C, CD40, TNFRSF1A, CTSL, PTGDR2, PAPPA, COL15A1, ALB, CLU, MTHFR, GPX1, LIPC, LIPA, ITGA2B, ZNF687, MYH11, SPARC, VTN, SMARCA4, HGD, HSPA12B, CRP, PRKDC, CELA2A, FN1, CYP7B1, IFNG, PTGS1, ABCC9, SRC, SULT1A3, PTX3, LIPG, COL3A1, PPARA, RAD54L, TTC39B, USF1, AR, IL1B, CYCS, H3-7, LRP8, SIRT7, TREX1, VKORC1, CR2, ITGAV, MYD88, CD14, PNPLA5, SLC10A2, ABCA3, GHR, STAT3, MAPK14, UTS2, RAD51, SERPINA7, ICAM1, STAT4, SLCO2B1, IL10, TAGLN, TNF, GPBP1, SELE, CYP1A1, GCLM, CYP3A5, CYP11B2, APOL3, APP, AHSG, TERF1, ITGAM, APOC3, NPY, CDKN2A, CYP7A1, LBR, HMGB1, TGFBR3, MLH1, PON1, PGF, LMNA, CSF2, SLC5A8, CSF1R, UGT2B7, CD40LG, IL18, SLCO1B1, ERCC1, MSR1, PLAT, F13A1, FNDC5, F2RL1, NEXN, ABCG8, MMP12, AGXT, NFKB1, PDGFA, CH25H, IL1A, CFH, TIMP2, LEP, TGFBR2, SOD1, CYP2C9, C4B, MYOCD, IL33, LGALS2, NEU1, NAT10, APOH, IGF1, LIPF, AGTR1, APOA1, PARP1, PLCB3, ACVRL1, NR1I2, UGT1A1, CES3, MAPK1, GUCY1A1, TLR4, F8, APOL1, NR3C1, ANGPTL3, ABCG2, AKT2, DDHD1, CSF1, SUN1, MAPT, RPA1, ALMS1, MASP2, PTGDR, GSTA4, COMT, RHOA, HSD11B1, CEP19, GSTT1, PLG, SUV39H1, ITGAL, SLC16A3, NOS2, VCP, ABCG5, LRP5, ANXA5, ALOX15B, HSP90AA1, CTNNB1, LMNB2, LDLRAP1, PCNA, EPO, H2AX, CREG1, APOB, PTEN, TET2, AGT, CXCR4, FMR1, APOA2, CDKN2B, GSTM1, CAVIN1, PITPNA, SIRT1, HMGCR, ABCA4, NPPB, GPX4, ITGB1, ELANE, VLDLR, CHIT1, TTPA, SERPINE1, SERPINC1, BRCA1, DNMT1, LPL, SLCO1A2, RNF213, CYP2B6, PTPN22, ACTA2, IRF5, LIPJ, PON2, HNF4A, ERCC8, PSEN1, APOM, TLR2, NOS3, LCAT, CDH5, CBS, NR1H2, MAT2A, ABCC1, SP1, MBL2, GP1BA, CCR2, APOA5, FOS, ADM, MMP8, HMOX1, PDGFB, SREBF1, MECP2, VCL, TBXA2R, TXN, SLC22A8, PLAU, KDR, BANF1, SLC17A5, PTGIR, HSPG2, CAT, APOBR, ROCK1, C3, APLN, EPHX2, ALOX15, SOCS1, MYH6, MME, RECQL4, GFAP, SERPINB2, MMP3, MYLK, REN, CYP2E1, STAP1, EFEMP1, AGER, PURG, MFAP5, CASR, PIK3CG, CXCL12, C4A, IRAK1, ANGPTL4, ICMT, ACTC1, PPARD, ITGB3, AKT1, AGPAT2, TGFB2, MTR, NPPC, EXO1, ERCC6, SOHLH1, OLR1, TERF2, KL, LCN2, SGPP1, SYNE1, F5, ABCG4, SOD2, TGFBR1, F3, KNG1, VEGFA, CBX5, LGALS3, HCAR2, PDCD1, H2AC18, DNAH8, XYLT2, ADIPOQ, RAD52, WRN, HTRA1, HDAC2, POLB, ABCC6, SELL, SCN5A, QPRT, RAF1, HELLS, ABCB11, GDF15, TNFSF4, JAK2, RETN, RECQL5, SELP, CX3CL1, GCLC, PHLDA1, C1QA, CST3, CIDEC, NNMT, CD163, BSCL2, HSPA12A, BGN, SLCO1B3, PLTP, FBLN5, LDLR, FLNC, GJA4, DOCK4, HP, SOAT2, F2, UCP1, PLA2G7, SORL1, MRE11, ADRB2, SLC7A11, PSEN2, SLC22A5, TIMP1, NFE2L2, SHBG, CTLA4, TOP1, SERPINA3, LOX, ERCC4, MMP9, CCR5, IL17A, SREBF2, SYNE2, MMP7, CD34, GGT1, CD47, EDN1, RARRES2, STAT1, PF4, EDNRA, CYP3A4, GGCX, VWF, PTGER2, CYP2C19, THSD1, FOXE3, SNN, ITGA2, PRKG1, FAS, SLC10A1, MMP2, CCL5, PDE4D, CD5L, HSPA4, CES1, ACE2, ARSH, SOD3, ARF1, FGA, IL4, SLC16A1, CP, KCNJ5, TP53, PSMA6, DCN, M6PR, EMD, TNFAIP3, GPT2, MAPK7, GPT, SMPD1, CCL2, APOC2, ACAT1, XYLT1, LIPM, HCAR3, F7, RAC1, MIF, ENPP1, CCL3, JUN, LTA4H, SMAD3, ELN, LTA, PECAM1, APOE, CXCL8, FEN1, HSPB1, SCAP, MMP1, P4HA3, MYH7, MAPK8, CYP2D6, EDNRB, ETS1, CX3CR1, IL2, CASP3, TFPI, XRCC5, LIPK, SMARCAL1, ADAMTS7, XRCC6, TGFB3, ABHD2, ANKRD1, EREG, MEF2A, PCSK9, CYBA, FBN1, UGT1A3, TTR, HTR2A, SCARB1, CETP, PTGIS, IGF2R, CD68, SAA1, NPPA, LRP1, TTN, MPO, SIRT6, KCNN4, WRNIP1, SMAD4, TFEB, ABCA12, PPARG, MTTP, IGFBP3, MTRR, VSTM4, CAV1, FCGR2A, CACNA1C, RECQL, EGF, PLN, KCTD11, FABP4, PPBP, BLK, ABCB1, CYP2C8, PTGS2, NPC2, ANGPTL6, ENG, ACE, IL6, PTGDS, RXRA, CSF3, IL1R1, SIRT3, PLCG1, APOA4, TIMP3, MGP, LPA, PON3, TNXB, ATM, ANTXR1, INS, ABCA1, DHX9, SQSTM1, PPP1R17, NCEH1, CNR2, NLRP3, NOTCH1, HGF, SLC2A4, NOTCH3, ALOX5AP, ESR1, IL1RN, GHRL, SLC2A10, ZMPSTE24, MAPK9, SUN2, BLM, HSPD1, NAMPT, PTGFR, IGF2, ABCC2, NPC1, TNFRSF11B, XPA, NBN, PNLIP, LTB4R, TNNI3, ABCC4, DYNC2LI1, FDFT1, ALOX5, NPB, IGFBP1, TNNT2, SERPIND1, TGFB1, HLA-DRB1, FGB, BMPR2, COG2, CD36, THBD, F2R, VCAM1, NR1H3, SPEG, SOAT1, BIRC3, DNASE1, CYP27A1, ABCG1, NOX1, SELENOP, NR1H4

Column: medi-101-e30411-s002.xlsx-Common_Targets-Supplementary_Table_S2_Herb_disease_and_common_targets
Genes (99): IL1B, SOD2, HSP90AA1, PARP1, SHBG, APOA2, ALB, NOS3, TTR, TGFBR2, ALOX5, TNNI3, REN, ELANE, IGF1, PPARG, NR1H2, AR, HNF4A, MMP8, MAPK14, FABP4, LCN2, TP53, TGFB2, CCL5, TOP1, MME, MMP1, EPHX2, CFTR, NR1H3, NOS2, NR3C1, CYP2C19, CASP3, PCNA, PIK3CG, MIF, CYP2C9, IL2, CTNNB1, STAT1, ABCC1, CES1, RHOA, CYP2C8, MMP12, HTR2A, GSTM1, ITGAL, CAT, PTGER2, LGALS2, F2, MMP2, TNF, TTPA, PLG, PLAU, CHIT1, SRC, ALOX15, SELP, RAF1, F7, HSD11B1, LTA4H, RAC1, PTGS1, FDFT1, SELE, GP1BA, PPARD, KDR, LGALS3, ESR1, UGT2B7, TNNT2, SREBF2, NR1H4, PDE4D, SCN5A, PTGS2, PGF, APP, ADRB2, JUN, HMGCR, ABCB1, AKT2, MMP3, ABCG2, JAK2, PPARA, POLB, NR1I2, MMP9, MAPK8

Column: medi-101-e30411-s003.xlsx-Sheet1-Unnamed_1
Genes (34): CYP2C9, SRC, HMGCR, TNF, ABCB1, HTR2A, ESR1, JUN, ALOX5, NOS2, CYP2C8, CFTR, JAK2, MMP9, PPARA, POLB, ALOX15, PTGS1, GP1BA, MAPK8, MAPK14, TGFB2, PTGS2, AR, F2, CTNNB1, MMP2, RAC1, TP53, NR3C1, HSP90AA1, CYP2C19, IGF1, LCN2

Column: medi-101-e30411-s004.xlsx-Sheet1-Unnamed_14; medi-101-e30411-s004.xlsx-Sheet1-Unnamed_22
Genes (41): PLG, CYP2C8, RAF1, SREBF2, LCN2, CHIT1, HMGCR, NOS2, TP53, JUN, ALB, TNF, IL2, ALOX15, PTGS2, F2, ALOX5, TGFB2, HSP90AA1, SRC, FDFT1, AR, PPARA, APP, LTA4H, CTNNB1, CYP2C19, NR3C1, ELANE, MMP8, KDR, ADRB2, IGF1, ESR1, MAPK14, CFTR, CYP2C9, EPHX2, GP1BA, RHOA, PTGS1
